Paper: PMC6915803
Gene lists read by software from the paper's tables and supplementary files (Rummagene). Names were converted to human gene symbols, whatever the organism studied; row order is not kept.

Column: mmc3.xls-E8_E6_BA_temporal_analysis_log2-gene_name
Caption: 48 h, as indicated by hierarchical clustering (Figure 3A; full fold change data in **Table S4**)  Table S4. Fold Change Analysis of Differentially Expressed Genes for Each Treatment (E8, E6, and BA) and Time Point (6–48 h) Relative to t0 Time Point, Related to Figure 3
Genes (692): LIMCH1, TOX, F3, NKX1-2, CBLN1, APOBEC3G, PARD6A, HEY1, CDHR1, ADGRL4, THBS2, CXCL5, TTYH1, RASGRP3, ABHD6, COL5A1, KCNN2, GRHL3, RGL1, NRP1, MSX2, GATA4, FSHR, SIX6, MFAP4, PAX8, ANGPT1, BMP2, PDE4A, TSPAN15, ALPK2, VWC2, FOXL2NB, ABCG2, ZDHHC22, CYP26A1, APOL2, CNTNAP3, ICA1, RAB17, POLR3G, LEF1, PIPOX, SEZ6L, SEMA6D, GPR55, CHGA, BTBD17, WLS, FOXF1, LYPD6, VASH2, ADORA1, VWF, SVEP1, NKD1, POU3F2, TCF7L1, PLOD2, SEMA3E, SMAD6, RFLNA, RND1, ALDH1L2, PRR15, PLPP4, CA12, CDH23, SEZ6, YPEL2, SNTB1, WSCD2, FAM222A, OVOL2, PTH1R, GRHL2, MESP2, ANPEP, BCL6B, EPHA3, IKZF1, PLSCR4, GAD1, C2orf72, FGFBP3, GCNT4, CCDC74B, GLIS1, DPEP1, PARP9, UNC5A, MAN1A1, GRM3, CUZD1, SYP, PTPRT, COL5A2, GLIPR2, SNAI1, TIMP4, ARHGAP31, EBF3, WNT8A, CLSTN2, RXRG, LRRTM1, TRPA1, RBM24, TSPEAR, RGS16, NOL4, SYT6, RAPH1, FBP1, RYR1, PLAGL1, EFNA3, DIO3, PCDH10, FGF4, SEMA3C, B3GNT7, PIK3AP1, CMPK2, TMEM132B, NPTX1, SLC22A23, WSCD1, SLC1A1, UNC80, HOXB6, INHBE, CMKLR1, TEK, RIPOR2, FHOD3, GRP, DDR2, KLHL6, RASGEF1B, HAS2, LRAT, CDKL5, MSX1, USP44, LGR5, HAPLN1, ARHGAP24, RND3, ANGPT2, VSNL1, SNAI2, PALM2AKAP2, VIL1, SHISAL1, RUBCNL, GABRB2, SOX5, FEZF1, AMER2, GATA3, KCNG3, TBX6, FZD4, DLL1, TRIML2, GRIA4, POU3F1, ABCA3, FILIP1, EFHD1, TMPRSS11E, MAMLD1, CDC50B, MANEAL, RASGRF2, LONRF2, GABRE, LBH, ID1, GREM2, APOBEC3D, CHRNB2, LEFTY2, CYP27A1, C6orf141, GFRA1, DYNC1I1, XKR7, DLL3, EMP1, WNT5A, CPZ, GRAP2, ANK1, PRICKLE1, FILIP1L, ANO1, ARFGEF3, HMCN2, TTLL6, RBM47, KAZN, PDGFB, NDRG2, SLIT3, SLC7A11, RUNX3, CPNE4, FN1, SLA, KCND2, TCF7, BNC2, ARID5B, ADAMTS3, PLCB4, PAPLN, AAK1, LIX1, SLC16A14, KEL, GREM1, C1R, SFRP1, CYP1B1, TMEM132E, KLHDC7A, SHISAL2B, ZNF483, HSD3B2, LMO3, SPP1, FMOD, MYOF, DUSP6, PPP2R2B, PLXNA2, IGSF21, TNS4, TFAP2A, SMOC2, COL6A1, RADX, EVX1, COLEC12, CA2, FOXD3, GAS7, HECW1, LCK, LIFR, COL12A1, RGS13, EEF1A2, CDH20, LCP1, KITLG, APCDD1L, LRATD1, CDH6, LEFTY1, RASGRP2, P2RY1, RHBDL3, MCC, SLC35F3, TMT1A, CALB1, ELFN1, MAL2, SAMD11, CAV1, ATP10A, SEMA5A, ITPR2, ANXA3, LPAR3, TSPAN2, ZFPM1, CRB2, AHNAK, BCAR3, MAPK8IP2, TTC39B, ELF4, CXCR4, KLF8, ADAM19, PRKD1, HTR1A, SMPDL3B, CNTFR, GSTO1, OAS1, ZNF536, PSKH2, THRB, FOXB1, COLGALT2, SGCG, CALCR, BDKRB2, ACOXL, ADM, BHLHE40, ATP8B3, LRRTM3, BDNF, PGF, NBEAL1, PRTG, FAM110C, MESP1, EMX1, TGFB1, MIXL1, WNT3, CHGB, PITX2, LRRC4C, ZSCAN23, DHRS3, TM4SF18, MYOCD, KCNJ5, CHST4, IL21R, GASK1B, IGFBP5, P4HA2, NALF1, DIO2, CD1D, NSG1, GPRIN3, ROR2, EDNRA, PKIB, KIF5A, RORB, STAC, ATP12A, HAS3, NFATC1, HTR1D, STC1, ZFHX4, PCDH7, MXRA5, SMARCD3, THSD7A, GBX2, KCNV1, ELOVL2, CNKSR3, ALOX5, GDF3, ANKRD55, GATA5, SHB, FERMT1, GPR83, ADCY8, SCN4A, TJP3, CLDN11, COL13A1, RASL12, KCNB1, CDX1, SLC29A1, CXXC4, BICDL2, SYT7, SHD, CLVS2, RAI2, PPM1E, IL6ST, B3GALT5, ILDR2, ZIC3, HS3ST3B1, GRM2, RNF144B, NELL2, EPHA4, TAGAP, PRSS35, NOG, P3H2, PRRX1, KCNC4, DACT1, SMAD9, MCF2L2, IFI16, SHC3, CRLF1, CYGB, RET, BAIAP3, MYO16, TMOD1, PLBD1, CAMK2N1, GATA2, ZAP70, PAX5, VGF, MUC4, LRRN2, INPP5D, PADI2, OVCH2, ADRA2A, DOK6, PRDM1, ZFP42, ZNF703, MRC2, LPAR1, CYFIP2, EOMES, SLCO2A1, TRMT9B, HAND1, HMX2, DACT3, RNF112, FGF17, NODAL, IGFBP3, ADAM12, EGLN3, PRDM14, UBE2QL1, SERPINE1, CCDC3, PNMA2, CLDN7, TLR4, TBXT, PLCL1, MDGA1, GDPD2, EPB41L3, DLEC1, MBNL3, SCN1A, NTS, RELN, AK4, SCGB3A2, LHX1, SLC27A2, WNT5B, SOX17, FAM89A, PDGFA, EGFLAM, NAV3, CRHBP, TMEM125, HPGD, COCH, NRXN2, SCN9A, CACNA1G, SPHKAP, MARVELD3, RSPO3, ADAMTS8, GPR176, PNPLA4, NOTUM, HS3ST1, CRIP2, SOX1, DOK5, GLIPR1L1, NKX2-5, APLN, CUBN, TMEM255A, CAMKV, COL1A2, ACTA1, EPHB3, GAL, ARL4D, PCDH8, SLC46A3, PLCXD3, SORBS2, BHLHE41, GREB1L, TRH, ABCG1, PRLR, SHISA6, GCNT1, STAB2, SYNPO2, AP1M2, SMIM24, KLHL11, ADAMTS9, BMP4, ESRRB, COL9A2, ST8SIA4, LOX, COL11A2, FOXC1, GSC, PDGFRA, NTN1, PMP22, CCN1, SLC52A3, CHL1, GATA6, SLC41A2, PCDH17, SLAIN1, ARHGAP29, FRRS1L, BAMBI, PTX3, COL8A1, DDIT4, VGLL3, TAGLN, HES3, HLA-DQB1, ITGA8, MPPED2, KLF5, PROS1, GJA4, LINGO1, HECW2, SLC47A1, NCR3LG1, HAAO, IRX3, POSTN, STAMBPL1, RHOBTB3, ENPEP, MACC1, ARHGEF15, SLC16A3, SEC14L5, TBX5, DUSP10, SLC40A1, FGF10, CASP10, PDE4C, FAM124B, SYTL2, CRYBG2, PLAAT5, TFAP2C, BNIP3, MID2, MAGEB17, B3GALT1, MAP2, ERBB4, ISL1, MAMDC2, FBN2, ARHGAP23, CER1, PAPPA, PDE4D, PTPRZ1, HLX, TENM2, CCNG2, CREB5, KIF26B, FAM131B, SOX3, ADAMTSL2, SLC15A2, CNMD, TNFRSF8, TBX20, TLL2, TENM4, HRC, VIPR2, SYNDIG1, PRSS23, EDNRB, BCL11B, ST8SIA1, ITGA5, ISM1, NXPH2, SLCO4A1, SMOC1, KCNG1, PLPPR3, SLC16A12, MYO3B, SLITRK2, GRIK3, APOBEC3F, JAKMIP1, RIMBP2, SLC24A3, LYPD1, ARC, CYP2S1, TENT5B, BMPER, CD48, ADAMTS16, ABCC9, DKK1, GABRA5, PENK, YAF2, LRP4, TMEM154, ASTN1, MAP6, GRIN2A, ABCD1, FAM20A, CNTN4, PRELP, TTC29, RCSD1, ITGA6, PSTPIP2, LRP2, SOX2, SERPINB9, SLFN5, BHLHE22, NR5A2, PGBD5, SLITRK3, PPFIA4, SPARCL1, COL6A6, AMER3, LZTS1, IRX2, TNFRSF19, NLGN1, NTN4, LRRC32, APLNR, TENM1, COBL, DOK4, LCTL, SP6, PRKCA, DPYSL3, TRPV4, PAG1, CCDC141, PROB1, SP5, EBF2, COL6A2, DLC1, CCBE1, GLB1L3, SERPINE2, TRIM22, NCAN, ENTREP2, PRKCB, HS3ST3A1, ADCY7, ACKR3, GAL3ST4, MMRN1, RNF152, TBX3, ANXA1, BCL6
